Paper: PMC3389176
Source: Rummagene, which extracts columns of genes from supplementary tables. Genes are given as human symbols even where the study used another organism, and not in the table's order.

Column: v1.xml-Table_2-Unnamed_0
Genes (9): TBX20, ZIC3, BMP4, CFC1, CRELD1, MYH6, TBX5, GATA4, NKX2-5
